Paper: PMC12032420
Gene lists read by software from the paper's tables and supplementary files (Rummagene). Names were converted to human gene symbols, whatever the organism studied; row order is not kept.

Column: 41401_2025_1479_MOESM8_ESM.docx-0-Gene
Genes (6): CEBPB, EP300, FLT3, GAPDH, KAT2B, MYC
